Paper: PMC8217673
Source: Rummagene, which extracts columns of genes from supplementary tables. Genes are given as human symbols even where the study used another organism, and not in the table's order.

Column: main.nxml--NLI
Caption: of 3.5 years. The main clinical characteristics of the patient population are summarized in **TABLE 1**  Characteristics of SCI and control subjects. AIS (American Spinal Injury Association Impairment Scale), NLI (Neurological Level of Injury)C7T7T10T5T3C5T8T6C6C3T9
Genes (6): C7, C3, SLC25A5, C5, C6, CD1A
